Paper: PMC4528281
Source: Rummagene, which extracts columns of genes from supplementary tables. Genes are given as human symbols even where the study used another organism, and not in the table's order.

Column: fimmu-06-00402.nxml--Parameter
Caption: HMGB1 release and signaling may convey prognostic or predictive information for cancer patients (Table **4**)  Clinical studies assessing the prognostic and predictive value of HMGB1 release and extracellular HMGB1 signaling in cancer patientsCASP3CASP7CASP9HMGB1MYD88RAGETLR2TLR4
Genes (7): CASP3, CASP7, CASP9, HMGB1, MYD88, TLR2, TLR4
